Gene lists read by software from the paper's tables and supplementary files (Rummagene). Names were converted to human gene symbols, whatever the organism studied; row order is not kept.

Genes (221): ADAMTS20, ADAMTSL3, AFAP1L1, AJAP1, AKR7L, ANKRD36, APLN, APOD, AQP12B, ARSD, ARSI, ATAT1, ATF7IP2, ATOX1, ATP13A2, ATP2A1, BID, BRWD3, BUD23, C22orf23, CARS1, CCDC69, CCR7, CDH11, CENPH, CES1, CES4A, CFAP36, CFHR1, CHD3, CHP2, CHST11, CLK2, CLSPN, CLYBL, CNFN, CNOT9, CNR1, CPT1C, CTPS1, CYP26A1, CYP26B1, CYP4F11, DNASE1L1, DOCK11, DOCK4, DTYMK, DUSP9, EPHX1, ERMN, FAM111A, FAM111B, FAP, FAS, FCN3, FEN1, FHAD1, GALNT18, GARIN5A, GATM, GEMIN5, GNPDA1, GOLGA6B, GOLGA8A, H2BC13, HBG2, HDHD5, HKDC1, HMGCL, HMGN5, HMGXB3, HS3ST3B1, HSD17B2, HTR7, HYPK, IGF2BP1, IL20RA, INHBA, IPO5, IVL, KAZN, KIF3A, KIR2DS4, KLK10, KLK12, KLK14, KLK9, L3MBTL3, LAIR2, LAS1L, LRRC17, LRRC59, LUC7L3, LYRM7, MACROH2A1, MACROH2A2, MAGEA3, MAGEA6, MAP2, MAP2K4, MAP7D1, MBTD1, MEIS3, MERTK, MLX, MROH9, MRPL28, MRPS12, MT1HL1, MYO5C, MYO9A, NAPEPLD, NEO1, NHP2, NLE1, NME1, NOS1, NOS1AP, NUDC, NUPR1, NUTM2A, P4HA2, PAN2, PASK, PBX1, PDCD1, PEX7, PHB1, PIK3R1, PIP5K1A, PITX1, PLA2G2A, PLLP, PLSCR3, PMFBP1, PNPLA8, POLR1E, POPDC1, POPDC3, PPFIBP2, PPP1R14A, PRELID1, PRRT1, PSG1, PSG4, PTGES3L-AARSD1, PYGO1, RAD50, REPS2, RHOU, RIBC1, RNF2, RNF208, RORA, RPL36A, RTKN, RTL5, S100A12, S100A7, S100A8, S100A9, SCML4, SCN2A, SEC31B, SERPINB6, SERPINF1, SFPQ, SIL1, SLC30A2, SLC35A4, SLC5A2, SNCB, SNRNP25, SPARC, SPN, SPRR2B, SPRR2D, SRM, ST6GAL2, STAT1, STK25, SULT1A1, SUV39H1, SYTL4, TAF1, TAP2, TAS2R46, TAS2R50, TBX6, TBXT, TCEA3, TCF19, TET1, TET3, TGIF2LY, THBS3, TMC4, TMEM116, TMEM232, TMEM255A, TP53BP1, TPRN, TRABD2A, TSPAN15, TSPAN7, TUBA8, TUBB, UBE3B, UFD1, UNG, UST, VCL, VDR, ZBTB42, ZG16B, ZNF12, ZNF14, ZNF280D, ZNF33B, ZNF518A, ZNF687
Column: supp_gkr513_nar-00773-met-n-2011-File006.xls-Table2-Unnamed_1
Caption: Supplementary Data

Genes (226): AARSD1, ADAMTS20, ADAMTSL3, AFAP1L1, AJAP1, AKR7L, APLN, APOD, AQP12B, ARSD, ARSI, ATAT1, ATF7IP2, ATOX1, ATP13A2, ATP2A1, BID, BRWD3, BUD23, C22orf23, CARS1, CCDC163, CCDC69, CCR7, CDH11, CENPH, CES1, CES4A, CFAP206, CFAP36, CFHR1, CHD3, CHST11, CLK2, CLSPN, CLYBL, CNFN, CNOT9, CNR1, CPT1C, CTPS1, CYP26A1, CYP26B1, DNASE1L1, DOCK11, DOCK4, DTYMK, DUSP9, EPHX1, ERMN, FAM111A, FAM111B, FAP, FAS, FCN3, FEN1, FHAD1, FMN1, GALNT18, GARIN5A, GATM, GEMIN5, GNPDA1, GOLGA6B, GOLGA8A, H2AC12, H2AC15, H2AC8, H2BC13, H3C10, H3C7, HBG2, HDHD5, HKDC1, HMGCL, HMGN5, HMGXB3, HS3ST3B1, HSD17B2, HTR7, HYPK, IGF2BP1, IL20RA, INHBA, IPO5, IVL, KIF3A, KIR2DS4, KLK10, KLK12, KLK14, KLK9, L3MBTL3, LAIR2, LAS1L, LRRC17, LRRC59, LUC7L3, LYRM7, MACROH2A1, MACROH2A2, MAGEA3, MAGEA6, MAP2, MAP2K4, MAP7D1, MBTD1, MEIS3, MERTK, MLX, MROH9, MRPL28, MRPS12, MT1HL1, MYO5C, MYO9A, NAPEPLD, NEO1, NHP2, NLE1, NME1, NOS1, NOS1AP, NUDC, NUPR1, NUTM2A, P4HA2, PAN2, PASK, PBX1, PDCD1, PEX7, PHB1, PIK3R1, PIP5K1A, PITX1, PLA2G2A, PLLP, PLSCR3, PMFBP1, PNPLA8, POLR1E, POPDC1, POPDC3, PPFIBP2, PPP1R14A, PRELID1, PRRT1, PSG1, PSG4, PYGO1, RAD50, REPS2, RHOU, RIBC1, RNF2, RNF208, RORA, RPL36A, RTKN, RTL5, S100A12, S100A7, S100A8, S100A9, SCML4, SCN2A, SEC31B, SERPINB6, SERPINF1, SFPQ, SIL1, SLC30A2, SLC35A4, SLC5A2, SNCB, SNRNP25, SPARC, SPN, SPRR2B, SPRR2D, SRM, ST6GAL2, STAT1, STK25, SULT1A1, SUV39H1, SYTL4, TAF1, TAP2, TAS2R31, TAS2R50, TBX6, TBXT, TCEA3, TCF19, TET1, TET3, TGIF2LY, THBS3, TMC4, TMEM116, TMEM232, TMEM255A, TP53BP1, TPRN, TRABD2A, TSPAN15, TSPAN7, TUBA8, TUBB, TXNIP, UBE3B, UFD1, UNG, UST, VCL, VDR, ZBTB42, ZG16B, ZNF12, ZNF14, ZNF280D, ZNF33B, ZNF518A, ZNF687
Column: supp_gkr513_nar-00773-met-n-2011-File006.xls-Table2-Unnamed_2
Caption: Supplementary Data

Genes (8): ACTB, DBNL, EMP3, HPRT1, IFT56, KCNK1, PDE4A, PMP22
Column: gkr513.nxml--Gene
Caption: expressed transcripts were designed by TIB MOLBIOL (www.tibmolbiol.de). All primer/probe information is given in **Table 2**  Primer sequences designed for exon qRT-PCR validationTTC26PMP22PDE4AEMP3DBNLKCNK1ACTBHPRT1

Paper: PMC3185423
